Paper: PMC7393560
Source: Rummagene, which extracts columns of genes from supplementary tables. Genes are given as human symbols even where the study used another organism, and not in the table's order.

Column: mmc4.xlsx-Table_S4-Unnamed_1
Caption: Supplementary Table S4
Genes (373): AAK1, ABL1, ABL2, ACVRL1, AKT1, AKT2, AKT3, ALK, ARAF, ATM, ATR, AURKA, AURKB, AURKC, AXL, BAZ1B, BCR, BLK, BLVRA, BMPR1B, BMX, BRAF, BRD4, BRSK1, BRSK2, BTK, BUB1, CAMK1, CAMK1D, CAMK1G, CAMK2A, CAMK2B, CAMK2D, CAMK2G, CAMK4, CAMKK1, CAMKK2, CASK, CDC42BPA, CDC5L, CDC7, CDK1, CDK10, CDK12, CDK14, CDK16, CDK19, CDK2, CDK20, CDK3, CDK4, CDK5, CDK6, CDK7, CDK8, CDK9, CDKL2, CDKL5, CHEK1, CHEK2, CHUK, CILK1, CIT, CLK1, CLK2, CLK4, CSF1R, CSK, CSNK1A1, CSNK1A1L, CSNK1D, CSNK1E, CSNK1G1, CSNK1G2, CSNK2A1, CSNK2A2, CSNK2B, DAPK1, DAPK2, DAPK3, DDR1, DDR2, DMPK, DYRK1A, DYRK1B, DYRK2, DYRK3, EEF2K, EGFR, EIF2AK1, EIF2AK2, EIF2AK3, EIF2AK4, EPHA2, EPHA3, EPHA4, EPHA8, EPHB1, EPHB2, EPHB3, ERBB2, ERBB4, ERN1, F2RL3, FAM20C, FER, FES, FGFR1, FGFR2, FGFR3, FGFR4, FGR, FLT1, FLT3, FLT4, FRK, FYN, GAK, GRK1, GRK2, GRK3, GRK4, GRK5, GRK6, GRK7, GSK3A, GSK3B, GTF2F1, HASPIN, HCK, HIPK1, HIPK2, HIPK3, HIPK4, IGF1R, IKBKB, IKBKE, ILK, INSR, IRAK1, IRAK4, ITK, ITPR1, JAK1, JAK2, JAK3, KDR, KIT, KSR1, KSR2, LATS1, LATS2, LCK, LIMK1, LIMK2, LMTK2, LRRK1, LRRK2, LYN, MAP2K1, MAP2K2, MAP2K3, MAP2K4, MAP2K5, MAP2K6, MAP2K7, MAP3K1, MAP3K10, MAP3K11, MAP3K12, MAP3K14, MAP3K2, MAP3K20, MAP3K3, MAP3K4, MAP3K5, MAP3K6, MAP3K7, MAP3K8, MAP3K9, MAP4K1, MAP4K2, MAP4K3, MAP4K4, MAP4K5, MAPK1, MAPK10, MAPK11, MAPK12, MAPK13, MAPK14, MAPK15, MAPK3, MAPK4, MAPK6, MAPK7, MAPK8, MAPK9, MAPKAPK2, MAPKAPK3, MAPKAPK5, MARK1, MARK2, MARK3, MARK4, MASTL, MATK, MELK, MERTK, MET, MINK1, MKNK1, MKNK2, MOS, MST1R, MTOR, MUSK, MYLK, MYLK2, MYO3A, NEK1, NEK11, NEK2, NEK3, NEK6, NEK7, NEK9, NIM1K, NLK, NPR1, NRK, NTRK1, NTRK2, NUAK1, NUAK2, OXSR1, PAK1, PAK2, PAK3, PAK4, PAK5, PAK6, PASK, PBK, PDGFRA, PDGFRB, PDK1, PDK2, PDK3, PDK4, PDPK1, PHKG1, PIM1, PIM2, PIM3, PINK1, PKMYT1, PKN1, PKN2, PKN3, PLK1, PLK2, PLK3, PLK4, PNCK, PRKAA1, PRKAA2, PRKAB1, PRKACA, PRKACB, PRKAG3, PRKCA, PRKCB, PRKCD, PRKCE, PRKCG, PRKCH, PRKCI, PRKCQ, PRKCZ, PRKD1, PRKD2, PRKD3, PRKDC, PRKG1, PRKG2, PRKX, PRP4K, PTK2, PTK2B, PTK6, RAF1, RET, RIOK1, RIOK2, RIOK3, RIPK1, RIPK2, RIPK3, ROCK1, ROCK2, RORC, ROS1, RPS6KA1, RPS6KA2, RPS6KA3, RPS6KA4, RPS6KA5, RPS6KB1, RPS6KB2, SGK1, SGK3, SIK1, SIK2, SMG1, SRC, SRMS, SRPK1, SRPK2, STK10, STK11, STK16, STK17A, STK24, STK25, STK26, STK3, STK36, STK38, STK38L, STK39, STK4, SYK, TAF1, TAOK1, TAOK2, TBK1, TEC, TEK, TESK2, TGFBR1, TGFBR2, TLK1, TLK2, TNIK, TNK2, TP53RK, TRPM6, TRPM7, TSSK1B, TSSK4, TTBK1, TTBK2, TTK, TTN, TXK, TYK2, TYRO3, UHMK1, ULK1, ULK2, ULK3, VRK1, VRK2, VRK3, WEE1, WEE2, WNK1, WNK2, WNK3, WNK4, YES1, ZAP70
